Paper: PMC12188663
Gene lists read by software from the paper's tables and supplementary files (Rummagene). Names were converted to human gene symbols, whatever the organism studied; row order is not kept.

Column: 13578_2025_1426_MOESM2_ESM.xlsx-Table_S4_DEGS_in_spleen-Unnamed_17
Genes (487): ABCA1, ABCA6, ABCB6, ABI2, ACOD1, ACP5, ACSL6, ACTA1, ADAMDEC1, ADAMTS4, ADAP2, ADAR, ADD1, ADGRL2, ADIPOQ, AHSP, AKAP8L, AKR1C3, ALAS2, ALCAM, ALG1, ALPK1, ALS2, ANAPC16, ANK2, ANKRD27, ANKRD44, ANKRD45, ANLN, ANTKMT, AP2B1, AP3S1, APLNR, APOE, APPL2, ARAF, ARFIP1, ARHGAP12, ARHGAP18, ARL4D, ASGR2, ASIP, ASPA, ASPSCR1, ATE1, ATG5, ATP5MC1, ATP6V0A1, ATP8B4, ATXN3, AUP1, B9D2, BCL2L11, BEX3, BIN2, BIN3, BIVM, BLTP3B, BMPER, BORCS8, BRAF, BRINP3, BROX, BSCL2, BTBD9, BTNL9, CAB39L, CALD1, CAMK2D, CAPG, CARMIL1, CASP9, CAV2, CBY1, CCDC134, CCDC82, CCHCR1, CCSER2, CD1E, CD2, CD58, CD72, CDC42, CDSN, CEBPB, CEP20, CEP295, CEP70, CHCHD4, CHD2, CHRDL2, CIBAR1, CIZ1, CLASP2, CLCC1, CLIP4, CLPB, CLRN3, CORO1B, CPT1A, CRABP1, CRYAB, CUL5, DAAM1, DAD1, DARS2, DAZAP2, DCUN1D1, DDC, DELE1, DHX57, DIAPH2, DIS3, DISP1, DMD, DNAAF4, DNAH7, DNAJC27, DNMT3A, DOK1, DOP1B, DTHD1, DTL, DTNA, DUSP1, DYNC2H1, ECT2, EFCAB11, EGLN2, ELF1, ELF2, EMG1, EMSY, ENOX2, ENTPD5, EPC2, EPHA4, ERBIN, ETFRF1, EXOSC9, FAH, FAM120B, FAM149B1, FAM168A, FAM20B, FAM219A, FAM229B, FASTKD1, FBXW2, FGD4, FGF11, FGFR2, FHL5, FICD, FIGNL1, FMNL3, FMO5, FNIP2, FOS, FOSB, FRA10AC1, FTH1, FUT8, FZD2, GADD45G, GALK2, GALNT11, GCLC, GCNT1, GDF1, GFUS, GINS1, GNLY, GPCPD1, GPR161, GPX1, GSK3B, GSS, GUCY2C, GUK1, GYG1, HAGHL, HBM, HDAC6, HECTD2, HEMGN, HGF, HIBCH, HIP1, HNRNPA2B1, HNRNPM, HP1BP3, HSPB6, IDH3G, IFT27, IFT38, IGF1, IGFBP5, IKZF2, IKZF5, IL1R2, IL32, ITGA7, ITGB3BP, ITPR1, ITPRIPL1, JDP2, JMJD1C, JPH2, JUN, KATNAL1, KCNH7, KCTD15, KCTD6, KIAA0753, KIAA1328, KIDINS220, KIFAP3, KIT, KLF5, KNSTRN, LARP4, LAT2, LCN8, LETM2, LIG3, LIG4, LINS1, LIPT1, LMLN, LPP, LRP10, LRP3, LRRC51, LRRFIP1, LUZP2, LYG2, LYNX1, MAD2L1BP, MAP7, MAPKAPK5, MBNL1, MCU, MDC1, MECOM, MED18, MESP2, METTL8, MFN2, MGA, MGARP, MGAT5, MGME1, MLEC, MLLT1, MME, MOB1B, MORN4, MPP7, MRPL30, MRPL55, MSANTD3, MTFR1L, MTPAP, MTR, MTX2, MX2, MYO18B, N4BP2, N4BP2L2, NAALADL1, NAPEPLD, NAT9, NBEA, NCAPD2, NCK1, NCR3LG1, NCSTN, NDE1, NDRG3, NEB, NEK3, NEK4, NEMP2, NETO1, NFAT5, NFE2L2, NFIX, NFXL1, NHLRC2, NIPA2, NOXO1, NPY1R, NQO1, NR3C1, NSRP1, NT5E, NUBP2, NUDCD1, NUDT12, OSMR, OXSR1, P2RY14, PAAF1, PABIR2, PAM, PAOX, PAQR3, PARP8, PBLD, PBRM1, PCNX4, PDE7B, PDGFRA, PF4, PGPEP1, PHC3, PHF20L1, PHKA2, PIBF1, PIK3CA, PIKFYVE, PKIA, PKIB, PLEKHH3, PLOD2, PLPP1, POLH, PPFIBP2, PPHLN1, PPIG, PPIP5K2, PPP1R2, PPP1R3C, PPP1R9A, PPP6R3, PRELID3A, PROCR, PROX1, PRR14L, PSMC1, PTPN13, PTPRD, PTTG1, PUM1, PUS1, PYURF, QTRT2, RAB5A, RABEP1, RABGAP1, RAD52, RAPGEF6, RCBTB2, REPS2, RERG, REV3L, RFXANK, RGL1, RHAG, RHOA, RHOF, RHOT1, RHPN1, RIF1, RLF, RNF41, RPL6, RRAD, RXFP4, S100A16, S100PBP, SAC3D1, SAMD3, SCMH1, SCML4, SCYL3, SDC2, SEC24D, SEC31B, SEL1L3, SELENBP1, SELENOW, SENP6, SEPTIN6, SERPINF2, SETD4, SETDB1, SFXN2, SIDT2, SIPA1L2, SLC12A2, SLC25A26, SLC26A2, SLC28A3, SLC4A1, SLC4A11, SLC7A6, SLC7A7, SLX1A, SMG7, SNX1, SNX25, SNX5, SOD3, SPATA7, SPATA9, SREK1, SSH2, STAM, STARD3, STING1, STX16, STXBP4, STYX, SUSD4, SYNRG, SYTL2, TANC2, TARS2, TBCE, TBL1XR1, TCF4, TFEC, TGFA, TIA1, TIAL1, TIMP2, TJP1, TMCC2, TMCC3, TMEM126A, TMEM176A, TMEM187, TMEM39A, TP53I11, TPK1, TPM1, TRAF1, TRAF3IP3, TRIB2, TRIP12, TRMT11, TSLIG1, TTC21B, UBA1, UBAP2L, UBC, UBL3, UBOX5, UBXN2B, UROD, USP3, UTRN, VPS8, WAPL, WBP4, XPNPEP2, XPNPEP3, XPO1, YIPF6, ZBP1, ZBTB32, ZC4H2, ZDHHC1, ZFAND4, ZFP69, ZFX, ZFYVE9, ZGRF1, ZKSCAN1, ZKSCAN5, ZMAT3, ZMYM1, ZMYM4, ZMYM6, ZNF133, ZNF207, ZNF248, ZNF260, ZNF488, ZNF583, ZNF618, ZNF711, ZNF770, ZWINT, ZZZ3

Column: 13578_2025_1426_MOESM2_ESM.xlsx-Table_S5_DEGS_in_kidney-Unnamed_18
Genes (604): A1CF, AACS, AASDH, ABCA4, ABCC6, ABCD4, ABI3BP, ABO, ACACA, ACAD10, ACLY, ACMSD, ACOT12, ACOX2, ACP3, ACSL5, ACSS2, ADAMTS1, ADAR, ADAT2, ADGRL2, ADGRL3, ADHFE1, ADRA1A, ADTRP, AFM, AGO3, AGTR2, AGXT2, AKR1E2, ALCAM, ALDH1A3, ALDH6A1, ALDH8A1, ALDOB, ALPL, ANAPC16, ANAPC4, ANGEL2, ANK2, ANKIB1, ANKRD16, ANKRD27, ANKRD45, ANKRD46, ANO1, ANO10, ANXA10, APOB, APOD, APOH, APOM, APOO, AQP2, ARAF, ARF3, ARFIP1, ARHGAP12, ARHGAP24, ARHGAP25, AS3MT, ASPA, ATF3, ATG9A, ATP5F1C, ATXN3, B3GALT6, BAG6, BCAR3, BCL2L13, BIVM, BLTP3B, BMAL1, BRI3BP, BSCL2, BSPRY, BST1, BTG2, C1GALT1C1, C1S, C5, CA11, CADM2, CAMK2D, CAMTA2, CAPN6, CARF, CASP8, CC2D2A, CCDC181, CCDC82, CCDC88A, CCDC91, CCDC92, CCL19, CCSER2, CD2BP2, CD40, CD68, CD82, CD86, CDC42EP3, CDH7, CDHR2, CDK5RAP3, CDPF1, CEP70, CFAP206, CH25H, CHD9, CHEK1, CIAO2A, CIART, CITED1, CLASP2, CLEC4A, CLK1, CNN1, CNOT2, COL28A1, COL6A2, CORO1A, CP, CREM, CRY1, CTPS2, CTSB, CTSC, CTTNBP2NL, CWC15, CXCL12, DBNDD2, DCDC2, DDX55, DENND1B, DGAT2, DMGDH, DNAH12, DNAI7, DNAJC16, DNAJC6, DNM2, DOCK3, DOP1B, DPP4, DPYD, DPYSL4, DPYSL5, DSC2, DSE, DTWD1, DTX1, DUSP1, DUSP2, DUT, DYNC1I2, DYRK3, EBP, ECEL1, ECHDC3, EEF1AKMT2, EFCAB11, EFHB, EGR1, EGR2, EGR3, EIF2AK2, EIF4E3, ELOC, ELOVL6, EML5, ENTPD5, EPHX1, ERAS, ERMP1, ESRP2, ETFRF1, EVA1A, EXOSC3, F2RL2, F9, FABP7, FAHD2A, FAM107A, FAM151A, FAM168B, FAM221A, FAM43B, FASN, FASTKD4, FBXO48, FCER2, FCGR1A, FDFT1, FDPS, FGFR2, FGGY, FKBP5, FLNA, FLNC, FMNL3, FMO5, FNBP1L, FOS, FOSB, FOXJ2, FRMPD4, FSD1L, FSTL3, FXYD5, GAA, GABPB2, GDPD3, GFM2, GGCX, GK, GLIPR1, GLYATL3, GOLT1A, GPSM3, GPX1, GREM1, GRHPR, GRIA1, HAGHL, HAO2, HAUS4, HAUS6, HDAC6, HERC1, HES1, HGF, HLCS, HMGCR, HNF4G, HNRNPAB, HNRNPM, HRG, HRH3, HS6ST2, HSD17B7, HSPA6, HTATIP2, HYI, IER2, IER5, IFT22, IGSF1, IGSF11, IKZF5, IL11, IL27RA, IL7, ILK, IMPA1, INVS, IQCN, ITGAX, ITPA, IYD, JCHAIN, JUN, JUNB, KANK2, KBTBD3, KCNE1, KCNJ15, KCNJ8, KCTD15, KDM5C, KHK, KIAA1328, KIAA1755, KIAA1958, KIF21A, KIF3B, KLF9, KRI1, KRT17, KRT23, LARP4B, LCP1, LDHA, LIN54, LINS1, LIPC, LPIN2, LRAT, LRIF1, LRRFIP1, LSS, LUC7L3, MACO1, MAP2, MAP2K4, MAP4K4, MAPK4, MAPK8, MAPKAPK5, MAPKBP1, MAST2, MBNL1, MBTD1, MCOLN3, MCRS1, MED16, METTL8, MFAP3L, MFF, MGME1, MIA2, MIA3, MID1IP1, MINDY4, MKRN1, MME, MMP14, MMUT, MOB3B, MOCS1, MON2, MORN5, MPDZ, MRE11, MREG, MRPL42, MRS2, MSR1, MTFR1L, MTFR2, MTHFD2, MTIF3, MTM1, MTMR8, MUC4, MYBPC1, MYH14, MYLK, MYO5A, MYO6, MYO9A, MZB1, NAA60, NAPEPLD, NARS2, NAV2, NCOA6, NEBL, NFAM1, NFIA, NIPA2, NKIRAS1, NMI, NOVA1, NOX4, NPEPPS, NPHP1, NQO1, NR1D1, NR4A1, NR4A2, NR4A3, NRBF2, NT5C3A, NUDT13, NUDT6, NUP107, OSBPL6, OSR2, OXNAD1, P2RX4, PABIR2, PABPC4, PAH, PAK1, PARVB, PBLD, PCSK5, PDE10A, PDE4B, PDE9A, PDGFRA, PDGFRB, PDK2, PDK3, PDLIM2, PDLIM3, PGPEP1, PHF1, PHLDA2, PHLDB3, PHYHIPL, PITX2, PLA1A, PLCD4, PLCH1, PLEKHO1, PLK4, PLSCR4, PMP22, PNKD, POLE, POLI, POSTN, PPARA, PPIE, PPIL3, PPIP5K2, PPP1R2, PPP1R3D, PPP1R3F, PPP2R3C, PPP6R3, PRDM1, PRKCE, PRKG2, PRR19, PRRX1, PRSS23, PTGR2, PTPN20, PTPRD, PTPRN, PUS1, PYCR1, QTMAN, RAI14, RALGDS, RBCK1, RBM3, RBPJ, RESF1, RGS2, RGS3, RHNO1, RHOH, RHPN1, RNF13, RNF168, ROPN1L, RPAP3, RPL26, RPL7L1, RPS3A, RRAD, RRAS2, RSU1, RUNX1T1, S100PBP, SAMD12, SAMD15, SAMSN1, SCN1B, SCRN3, SCUBE2, SDR42E1, SDR9C7, SEC14L1, SEC16B, SELENOP, SELENOW, SENP5, SERPINE2, SFMBT1, SFRP4, SFXN2, SGPL1, SH3KBP1, SHBG, SHMT1, SHROOM4, SIGLEC1, SIPA1L1, SIPA1L2, SIRPA, SIT1, SLC10A5, SLC12A6, SLC13A3, SLC13A4, SLC13A5, SLC14A2, SLC16A12, SLC16A14, SLC16A3, SLC16A4, SLC16A6, SLC16A9, SLC24A1, SLC25A26, SLC25A35, SLC25A45, SLC25A51, SLC26A2, SLC2A2, SLC37A4, SLC4A1, SLC4A10, SLC4A4, SLC66A3, SLC6A11, SLC7A7, SLC7A9, SLC9A3, SMCO3, SNAI3, SNRPA, SNRPD1, SNX16, SNX30, SNX8, SOD3, SOX5, SPAG9, SPATA7, SPATA9, SQLE, SREBF1, ST6GALNAC6, ST8SIA5, STAR, STC1, STING1, STRADA, STRIP2, STX16, SUPT5H, SYNRG, SYT13, SYTL2, TAGLN, TARBP2, TBCE, TBL1X, TEF, TFEC, TFF1, TFRC, TGDS, THNSL2, THOC5, TIMP2, TINF2, TM2D3, TMEM100, TMEM119, TMEM132E, TMEM138, TMEM176A, TMEM176B, TMEM50B, TMEM59L, TMEM60, TMEM62, TNFSF12, TNFSF13, TNFSF4, TPBG, TPCN1, TPD52L2, TRAF1, TRAPPC8, TRDMT1, TRIM13, TRIM23, TRMT11, TRPM3, TRPS1, TSKU, TSPAN5, TTC23L, TUSC3, TWIST2, TXNRD1, UAP1, UBA1, UBAP1, UBAP2L, UBC, UPP2, UROD, USP2, VCAN, VSIG1, WBP1, XPOT, XRN2, YIPF1, ZDHHC1, ZEB1, ZFAND4, ZFAND5, ZNF165, ZNF280D, ZNF329, ZNF410, ZNF557, ZNF605, ZNF644, ZNF655, ZNF7, ZNF79, ZNF821, ZRANB1

Column: 13578_2025_1426_MOESM2_ESM.xlsx-Table_S6_DEGS_in_liver-Unnamed_15
Genes (812): AACS, AADACL3, AAGAB, AASDH, AASS, ABAT, ABCA1, ABCB6, ABCC9, ABHD5, ACAA2, ACACA, ACE2, ACLY, ACMSD, ACOT12, ACOX2, ACSL3, ACSL4, ACSL6, ACSS2, ACTA2, ACTG2, ACVR1C, ADAM32, ADAMTS5, ADAT2, ADCY1, ADD3, ADGRB1, ADGRG6, ADGRL2, ADM, AFAP1L2, AFF2, AFMID, AGO3, AHR, AK3, AKTIP, ALCAM, ALG13, ALG3, ALKBH3, ALMS1, ALX4, ANAPC13, ANGPTL4, ANGPTL7, ANGPTL8, ANKIB1, ANKRD45, ANKRD46, ANKRD6, ANP32A, ANXA3, ANXA9, AP5M1, APAF1, APC, APEX2, APLF, APOA4, APOOL, AQP1, AQP3, AQP8, ARFIP1, ARFRP1, ARG1, ARHGAP15, ARHGAP22, ARHGAP42, ARHGEF3, ARHGEF6, ARID5B, ASAP2, ASAP3, ASIP, ATF1, ATF7IP2, ATG5, ATP10D, ATXN2, ATXN7L3, BABAM1, BAG3, BAG6, BAZ2B, BBS12, BCAR3, BCAS1, BCAS3, BEND7, BGN, BIVM, BMF, BMP2K, BMP4, BMS1, BNC1, BROX, BSPRY, C1QB, C1RL, CACNB3, CADM1, CALCRL, CAMKK2, CAPN3, CARF, CARNS1, CASP8, CBX4, CBX5, CC2D1A, CCAR2, CCDC126, CCDC134, CCDC17, CCDC78, CCDC82, CCDC91, CCL19, CCNA1, CCNL2, CCNT2, CCP110, CCR5, CCSER2, CD164, CD274, CD2BP2, CD300LF, CD300LG, CD53, CD58, CD74, CD83, CD86, CDC14B, CDC42BPA, CDIP1, CDON, CDV3, CENPC, CEP120, CEP170, CEP295, CEP83, CFAP69, CFLAR, CHD2, CHD8, CIDEC, CISH, CLDN12, CLDN15, CLEC2D, CLEC7A, CLIC5, CNKSR2, CNOT2, CNOT6L, CNOT8, CNTN4, COL4A6, CPEB2, CPED1, CPSF3, CPSF6, CPT1A, CRCP, CREB3L3, CREM, CRYAB, CRYM, CSNK1G3, CTTNBP2NL, CUL4B, CYRIB, CYSLTR2, CYTIP, DALRD3, DCAKD, DCUN1D1, DDC, DDIT4, DDX25, DDX55, DENND4A, DHFR, DIAPH2, DIO1, DIS3L2, DISP1, DKKL1, DMGDH, DNAH11, DNAI7, DNAJC16, DNAJC24, DOCK10, DOP1A, DSG1, DSN1, DSTYK, DTWD1, DYNC1I1, EBAG9, EFR3B, EFTUD2, EGLN3, ELF2, ELOVL2, ELP2, EME1, EML6, EMSY, ENPP2, ENTPD5, EPB41L2, EPN2, ERC1, ESCO1, ETFDH, ETV1, EXO5, EXOC3L4, EZH1, EZH2, FADS1, FADS2, FAM107B, FAM13B, FAM184A, FAM193B, FAM229B, FAS, FASN, FBXO40, FCGR1A, FCGR2B, FCGR3A, FDFT1, FDPS, FETUB, FGF21, FGFR2, FILIP1L, FMNL3, FNDC3A, FOS, FRAS1, FREM3, FRMD3, FRYL, FSIP1, FST, FUBP1, FUOM, FYB1, GANC, GAPVD1, GBF1, GCFC2, GEMIN6, GHITM, GK, GLCE, GLS2, GMNC, GNLY, GOLGA4, GPAM, GPANK1, GPAT3, GPHN, GPX1, GRAP, GRIK2, GSS, GTF2E2, GUCY2C, GUK1, GULP1, GYS2, HACE1, HAL, HAO1, HAO2, HDAC1, HEMK1, HHLA2, HILPDA, HIPK3, HIVEP2, HK3, HMGCR, HMGCS1, HNF4G, HNRNPH1, HNRNPM, HOMER2, HP1BP3, HSD11B1, HSD17B7, HTR4, HYAL2, IAPP, IBTK, ICA1, ICOSLG, IDNK, IFT25, IGFBP5, IKZF2, IL1R1, IL32, IL4R, INO80C, INTS6, IQCC, ITGB3BP, JUP, KANK2, KATNAL1, KBTBD8, KCNT2, KIAA0753, KIAA1217, KIAA2012, KIF21A, KIF27, KIF3A, KIFC3, KIT, KLHL24, KLHL25, KLHL31, KPNA5, KRT78, KRT79, KYAT1, KYAT3, LAMA2, LANCL2, LARP4, LBR, LCK, LCP2, LDLRAD4, LEPR, LGALS2, LIN54, LIPG, LIPH, LIPT1, LPCAT2, LPIN1, LRRC19, LRRC23, LRRC57, LRRC8A, LRRFIP1, LRRN4, LSM14A, LTBP2, LUC7L3, MAP2K5, MAP3K4, MAP4K4, MAPKAP1, MAPKAPK5, MARCHF7, MARCHF8, MARCO, MARK1, MATR3, MBD5, MBOAT2, MBTD1, MCCC1, MCF2, MCTS1, MDGA2, MECR, MED23, MEDAG, MEP1B, METTL4, MFSD2A, MFSD8, MGA, MGAT4A, MGAT5, MGLL, MIB1, MIMS1, MIOX, MLIP, MOB1B, MOCS1, MON2, MORC1, MPDZ, MPHOSPH9, MRAS, MS4A7, MSMO1, MTF1, MTF2, MTFR1L, MTIF2, MTIF3, MTMR11, MTURN, MUC19, MYBPC1, MYH10, MYL9, MYO5A, MYO6, MYO9A, MYRIP, NAA35, NAAA, NAPEPLD, NBEAL1, NCAPD2, NCF4, NCOA1, NCOA5, NCOA7, NEB, NECAB2, NEDD9, NEK4, NET1, NEU3, NF1, NFIA, NFIL3, NFX1, NFYA, NHS, NIPA2, NIPBL, NIT2, NMI, NMRK2, NNAT, NOL4L, NOL8, NOSTRIN, NPAT, NPL, NR4A1, NRIP1, NT5C3A, NUAK1, NUDCD1, NUDT13, NUDT2, NUF2, NUMB, NUP62CL, OPHN1, ORAI1, ORAI2, OSBPL1A, OXR1, P2RY13, P4HA2, PABIR2, PABPC4, PACSIN2, PAK1, PALS1, PAM, PAN2, PAQR9, PARD3, PARP8, PC, PCBP2, PCMT1, PCSK5, PCYT1A, PDE1A, PDE4B, PDGFB, PDGFD, PDS5B, PDXDC1, PER3, PEX11A, PFDN6, PGPEP1, PHACTR2, PHF20L1, PHLDB2, PIGC, PIGF, PIGV, PIK3CA, PIKFYVE, PITPNC1, PKD1L2, PKHD1, PKHD1L1, PKIG, PKP4, PLA2G2F, PLA2G4A, PLA2G4B, PLD1, PLEKHA5, PLIN2, PLLP, PLN, PLS1, PMP22, PMVK, POC1A, POLR3GL, POPDC3, PPARGC1A, PPHLN1, PPIG, PPIP5K1, PPIP5K2, PPP1R3B, PPP1R3C, PPP1R9A, PPP2R5C, PPP3CB, PRDM5, PREB, PRICKLE1, PROCR, PRPF18, PRR14L, PRRG4, PRSS8, PRXL2A, PSMD1, PSMD3, PSTPIP2, PTK2B, PTPN14, PTPN20, PTPRD, PTPRE, PUM2, PYROXD1, QSOX1, RAB27A, RAB28, RAD50, RALGAPA1, RALGPS1, RAPGEF4, RAPGEFL1, RASSF6, RBBP6, RBL1, RBM28, RBM4B, RBM7, RBMS3, RCAN1, RCBTB1, RDH11, RELCH, RESF1, REV1, REV3L, RFTN2, RGS1, RGS18, RGS3, RGSL1, RINT1, RITA1, RMND1, RNF125, RNF144A, RNF152, RNPEP, RPAP2, RPS6KA3, RPS6KA6, RPS6KC1, RRM2B, RUFY1, S100PBP, SAAL1, SAMD15, SAP130, SATB1, SCD, SCIMP, SCML1, SCN10A, SCN1B, SCN5A, SCYL3, SDCCAG8, SDSL, SEC22C, SEL1L3, SELENOW, SEMA3C, SEMA4D, SEMA5A, SENP7, SERPINA4, SETD5, SETDB1, SF3B5, SFXN1, SGCD, SGMS2, SGPL1, SGTA, SIK2, SIK3, SINHCAF, SKIC3, SKP1, SLAMF7, SLC13A3, SLC16A1, SLC17A4, SLC22A16, SLC22A5, SLC22A7, SLC25A16, SLC25A30, SLC25A47, SLC35C1, SLC38A2, SLC38A7, SLC38A9, SLC43A3, SLC47A2, SLC6A9, SLC8A1, SLC8A3, SLCO1B3, SLCO2A1, SMAD7, SMC6, SMNDC1, SNRPB2, SOX6, SPATA9, SPEF2, SPIRE2, SRD5A2, SREBF1, SRGN, SSR2, ST3GAL4, ST6GALNAC6, STARD3, STAU2, STEAP3, STK36, STRADA, STRN, STXBP6, SUGCT, SULT1B1, SUSD6, SYCP2L, SYNE1, SYNE3, SYNRG, SYT3, TANC2, TBC1D1, TBC1D12, TBC1D30, TBCE, TBL1XR1, TCF4, TDRD10, TDRD15, TDRD3, TDRKH, TEAD1, TECRL, TEK, TENT2, TESK2, TFCP2, TFDP2, TFRC, THAP9, THBS1, THNSL1, THRSP, TIAL1, TIMD4, TIMM17A, TIMM17B, TINF2, TJP1, TM9SF1, TMCC3, TMEM126B, TMEM144, TMEM14A, TMEM156, TMEM164, TMEM258, TMEM68, TMPPE, TNFAIP2, TNFAIP8, TNFSF10, TNFSF12, TNFSF13, TNFSF15, TNPO1, TNPO3, TOE1, TPM2, TPRG1, TPX2, TRAF3IP2, TRAPPC8, TRIM13, TRIM38, TRIP12, TRIQK, TRMT10C, TRNT1, TRPC1, TRPM8, TSEN2, TTBK2, TTC33, TTC39B, TTC8, TUBAL3, TUBB1, TUBE1, TUSC3, TVP23B, UBA1, UBE2D3, UBE2G2, UBE3A, UBE3B, UBXN2B, URI1, USP11, USP2, USP21, USP3, USP37, USP4, VEGFA, VEZF1, VEZT, VIL1, VNN1, VPS52, VRK2, WASF2, WDFY4, WDHD1, WDR12, WDR3, WDR33, WRN, WSB1, XIAP, XPNPEP3, YAP1, YPEL2, ZBTB1, ZBTB26, ZBTB35, ZBTB40, ZBTB44, ZC3H11A, ZDHHC4, ZFAND4, ZKSCAN1, ZKSCAN5, ZMYM1, ZMYM4, ZNF19, ZNF280C, ZNF326, ZNF329, ZNF420, ZNF45, ZNF518A, ZNF583, ZNF596, ZNF644, ZNF691, ZNF704, ZNF93, ZSCAN29, ZUP1, ZZZ3

Column: 13578_2025_1426_MOESM2_ESM.xlsx-TableS12_genomic_Selection-Unnamed_7
Genes (428): AADACL4, ACAA1, ACADVL, ACBD6, ADAMTS14, ADAMTSL4, ADARB1, ADGRL4, ADIPOQ, ADNP, AGPAT2, ALOX12, AMHR2, ANKRD34C, ANKRD45, ANO9, AP3B2, ARFGAP1, ARHGAP22, ARHGEF2, ARID2, ARL16, ARL6IP6, ARL8A, ASAP3, ASB1, ASGR2, ASPN, ASTN2, ATAD1, ATF7IP2, ATP1A1, ATP1B2, ATP2A3, ATP2B2, B4GALT5, BABAM2, BCL6B, BEND7, BFAR, BFSP2, BIN2, BIRC7, BLNK, BMP6, BPTF, CALML6, CASQ1, CATIP, CBX5, CCBE1, CCDC137, CCDC73, CCM2L, CCT6B, CD247, CD4, CD44, CD68, CDH13, CDON, CELA1, CENPL, CENPP, CEP19, CEP57, CEP83, CFAP74, CFAP77, CHRNA4, CMIP, CNOT9, CNTN5, COL13A1, COL20A1, COL4A3, COL4A4, COPA, COPS7A, CREG1, CRKL, CSRP1, CTDNEP1, CTDSP1, CTNNA2, CTNNAL1, DAB2IP, DARS2, DAZAP2, DCAF8, DDIAS, DDR2, DGKD, DHRS13, DHX30, DISP1, DKK3, DLEC1, DLG4, DLGAP4, DNAAF5, DNAH2, DNM3, DNTT, DOCK8, DPM1, DRC3, DSCAML1, DUSP14, DVL2, DYNC2I2, EBF2, EBF3, ECM1, EEF1A2, EFNB3, EGFL7, EIF4A1, EIF4A2, EIF4G3, ELF3, ELOVL7, EMP2, ENSA, EPS8, ERG, ERICH3, FAAP100, FAM20C, FAM76B, FBXW7, FGFR1, FH, FLOT2, FMNL2, FNBP1, FOSL2, FRMD4A, FRRS1L, FSCN2, FSD2, FXR2, GABARAP, GALNT6, GAP43, GGT1, GGT5, GLIS2, GLRA3, GLS, GMEB2, GNA14, GNB1, GNRH1, GON4L, GPR162, GPR37L1, GRIA4, GUCD1, HCK, HERC4, HGS, HHAT, HIC2, HNRNPA1, HNRNPR, HOXC10, HOXC11, HOXC12, HOXC13, HOXC4, HOXC5, HOXC6, HOXC8, HOXC9, HP1BP3, HPDL, HPSE2, HRAS, IFT54, IGF2BP2, IGSF9B, ING4, IPO11, IPO9, ITPK1, ITPKB, JAM3, KCNG1, KCNK16, KCNK17, KCNK5, KCNQ2, KCTD9, KHDC4, KHDRBS2, KIAA1328, KIDINS220, KIF6, KLF6, KLHL20, KMO, KNG1, LAG3, LHX8, LIG3, LMNTD2, LONP2, LOXL2, LRRC28, LRRC56, LRRC70, LZTR1, MAP3K12, MAP4, MAP4K4, MBOAT2, MCL1, MINDY3, MLF2, MMACHC, MOCS3, MON1A, MON2, MPDU1, MST1R, MTMR2, MTMR7, MUTYH, MYD88, MYO18A, NAV1, NCBP1, NCKAP1L, NCOR1, NEGR1, NEK10, NF1, NFE2, NNT, NOL11, NPLOC4, NRROS, NTAN1, ODAD2, OGN, OMD, OPALIN, OSMR, OVGP1, OXLD1, OXSR1, P2RX1, P3H3, PADI1, PADI3, PADI6, PAK1, PANK2, PAPSS2, PARN, PAX3, PCBD1, PCBP2, PCSK5, PDE1B, PDE6G, PDXDC1, PEA15, PFDN4, PGM5, PHF12, PHF2, PHF23, PI4KA, PIANP, PIGL, PIGX, PIPOX, PITPNB, PITPNC1, PKN3, PKNOX2, PKP3, PLA2G10, PLB1, PLCB1, PLCD4, PLXNA2, PMAIP1, PNKD, POU2F1, PPCDC, PPDPF, PPM1H, PPP1R1A, PPP1R26, PRCP, PRDX1, PRF1, PRPF18, PRPF40A, PRR13, PRRG4, PRSS48, PTDSS2, PTK6, RAPGEF4, RBM6, RFC4, RGS1, RGS13, RIC1, RICTOR, RIN3, RIT1, RNASEK, RNF24, RNH1, RNPEP, RRN3, RUNX2, RXFP4, SAT2, SAYSD1, SCAF11, SCAMP5, SEMA5A, SENP2, SENP3, SERPINC1, SERPIND1, SET, SETMAR, SETX, SEZ6, SGPL1, SH2D5, SH3D19, SH3GLB1, SHBG, SHISA4, SHISA6, SIAH1, SIGIRR, SIRT1, SIX3, SLC11A1, SLC14A2, SLC16A11, SLC16A13, SLC24A4, SLC25A10, SLC44A5, SLC9C2, SMAGP, SMUG1, SNRPD3, SOX15, SP1, SPAG16, SPATA19, SPSB4, SREBF1, SRL, SRMS, ST8SIA1, ST8SIA6, SUMF1, SV2B, SYNRG, SYT1, SYT11, SYT2, TADA2A, TARBP2, TARS2, TBATA, TCEA3, TDRD7, TESK2, TFAP4, THSD7B, TIA1, TIMM17A, TLE4, TLL2, TM9SF4, TMED3, TMEM108, TMEM191C, TMEM245, TMEM52, TMOD1, TNFSF12, TNFSF13, TNNI1, TNNT2, TOE1, TOM1L2, TP53, TSPAN10, TSTD2, TTC28, TTF1, TXNDC5, UBAC2, UPB1, USP37, USP40, USP47, VIL1, VWC2L, WDFY4, WRAP53, XKR7, XPA, XPO1, ZBTB37, ZDHHC12, ZDHHC13, ZER1, ZFHX3, ZNF142, ZNF384, ZNF436, ZNF830, ZZEF1

Column: 13578_2025_1426_MOESM2_ESM.xlsx-Table_S13-Unnamed_7
Genes (55): ARL6IP6, ASAP3, ASPN, ASTN2, CATIP, CENPP, CNOT9, COL4A3, COL4A4, CTDSP1, CTNNAL1, DOCK8, EBF2, EIF4G3, FMNL2, FRRS1L, GLRA3, GLS, GNA14, GNRH1, HNRNPR, HP1BP3, KCTD9, LOXL2, NCBP1, OGN, OMD, PADI1, PADI3, PADI6, PAX3, PCSK5, PGM5, PHF2, PLCD4, PNKD, PRPF40A, RAPGEF4, RIC1, SH2D5, SLC11A1, SPAG16, TCEA3, TDRD7, THSD7B, TLE4, TMEM245, TMOD1, TSTD2, USP37, VIL1, VWC2L, XPA, ZNF142, ZNF436

Column: 13578_2025_1426_MOESM3_ESM.docx-3-Genes
Genes (19): ALAS1, BLVRA, BLVRB, FECH, FRRS1, FRRS1L, GAPDH, GPX1, GREM1, HIF1A, HMOX1, HMOX2, KCNH2, MC1R, MOXD1, SDR9C7, SELENOW, SLC25A45, TYR

Column: 13578_2025_1426_MOESM3_ESM.docx-4-Genes
Genes (6): BLVRA, GPX1, HMOX1, HMOX2, SDR9C7, SLC25A45
